Gene lists read by software from the paper's tables and supplementary files (Rummagene). Names were converted to human gene symbols, whatever the organism studied; row order is not kept.

Genes (5): ALPL, COL10A1, COL1A1, EPAS1, MMP13
Column: 13075_2024_Article_3326.nxml-Table_1-Unnamed_0

Genes (26): ACAN, ALPL, ANGPTL7, ANKH, CCDC80, CDON, COL10A1, COL1A1, COL27A1, COL2A1, COL3A1, COLGALT2, COMP, DIO2, EPAS1, GAPDH, HSD11B2, MLXIPL, PAPPA, PLA2G2A, RORC, RPS11, RUNX2, SDHA, SPARC, TNC
Column: 13075_2024_3326_MOESM1_ESM.xlsx-1_Primers-Supplemental_Table_1_Primer_sequences_used_in_RT-qPCR_analysis

Genes (241): A4GALT, ABCC1, ABTB2, ACAN, ACOT11, ADCY7, AHNAK, AKAP12, AKR1C1, AKT1, ALPK3, ANGPTL2, ANGPTL7, ANKH, ANXA1, AOC2, APLN, ARHGAP18, ARHGEF19, ARL4D, ATOH8, ATP10A, AZGP1, BGN, BHLHE41, BLM, BOC, BTG2, C17orf113, C1QTNF1, C1QTNF8, C3, CAMTA2, CCDC3, CCDC80, CD14, CD81, CDO1, CDON, CHRDL2, CHST3, CHSY3, CIB2, CILP, CILP2, CLEC3A, CLTCL1, COL10A1, COL11A1, COL11A2, COL12A1, COL14A1, COL15A1, COL27A1, COL2A1, COL3A1, COL9A1, COMP, CPAMD8, CRISPLD1, CXXC5, CYGB, CYP4F22, CYTL1, DBP, DEPP1, DUSP14, DUSP4, DUSP7, EEF2K, ELN, EMILIN3, ENG, ENHO, EXTL1, FAM222A, FAM43A, FAM43B, FAXDC2, FBLN7, FGFBP2, FIBIN, FNDC1, FOS, FTH1, FZD9, GALNT15, GALNT2, GALNT8, GBE1, GOLIM4, GPR153, GPSM1, GPX3, GPX4, GRIK3, HAPLN3, HNRNPA1, HR, HSD11B2, HSPA2, IMPDH2, IRF2BPL, IRS1, ITGA11, ITGA9, ITIH5, KAZALD1, KCNA6, KCND3, KCNK5, KLF2, KLF9, LAMB1, LIMCH1, LOXL2, LOXL3, LSP1, MAFB, MARVELD1, MASP1, MEF2D, MLXIPL, MMP3, MN1, MT1E, MTMR7, MTSS2, MXRA8, MYO10, MYOC, NFASC, NFE2L1, NFIX, NID2, NKD1, NOTCH3, NR1D1, NREP, NUDT4, OGFRL1, OSBPL5, P3H1, P3H4, P4HA2, PANX1, PAPPA, PARD3, PCBP3, PCDHGC3, PDGFD, PDPN, PFKFB3, PFKP, PHKA1, PHLPP1, PHOSPHO1, PIK3IP1, PIM1, PIM3, PIP5K1C, PITPNM1, PKM, PLA2G2A, PLOD1, PLP2, PLXND1, PRCD, PRELP, PREX1, PRMT2, PRPSAP1, PTGS1, PTK2B, PTPRJ, PTPRM, PYCARD, PYGB, RAPGEF3, RARG, RASD1, RASGEF1A, RASL12, RGS3, RGS5, RHOC, RSPO2, SAC3D1, SCARB1, SCN1B, SCNN1A, SCUBE1, SDC1, SEMA3B, SERPINA5, SERPINF1, SH3BP2, SHISA3, SLC16A3, SLC38A3, SLC6A6, SMO, SMOC2, SNED1, SOBP, SPARC, SPARCL1, SPOCK1, SPON2, ST3GAL6, SYNPO, TBC1D4, THBS2, TIMP3, TIMP4, TLCD2, TLR4, TMC6, TMCO6, TMEM119, TMT1A, TNC, TNFAIP2, TNFRSF11B, TNFRSF1A, TP53INP2, TRIM29, TRPV4, TSPYL2, TUBB2B, UNC13B, UNKL, USH1C, VCAN, VIM, VOPP1, ZBED1, ZFP36L1, ZNF385C, ZNF503, ZNF648
Column: 13075_2024_3326_MOESM1_ESM.xlsx-2_Significant_genes_n_247-Supplemental_Table_2_Genes_significantly_DE_after_T3_treatment_of_osteochondral_explants; 13075_2024_3326_MOESM1_ESM.xlsx-2_Significant_genes_n_247-Unnamed_1; 13075_2024_3326_MOESM1_ESM.xlsx-4_THR_RE-Supplemental_Table_4_Thyroid_hormone_response_elements_in_T3_DE_genes; 13075_2024_3326_MOESM1_ESM.xlsx-4_THR_RE-Unnamed_1

Genes (15): ACAN, ANGPTL7, CCDC80, CDON, COL27A1, COL2A1, COL3A1, COLGALT2, COMP, HSD11B2, MLXIPL, PAPPA, PLA2G2A, SMO, TNC
Column: 13075_2024_3326_MOESM1_ESM.xlsx-3_Validation-Supplemental_Table_3_Validation_of_selected_RNA-seq_genes

Genes (16): ATF6, BACH1, BACH2, EGR2, GTF3A, HSF2, MYOD1, NF1, PAX5, PPARA, REPIN1, REST, RREB1, TCF3, TF, ZIC3
Column: 13075_2024_3326_MOESM1_ESM.xlsx-5_Upstream_TF_analysis-Supplemental_Table_5_Enrichment_analysis_of_upstream_transcription_factors

Genes (141): ACAN, ACOT11, ADCY7, AKR1C1, ANGPTL2, ANGPTL7, ANKH, AOC2, APLN, ARHGEF19, ATOH8, BHLHE41, BOC, BTG2, C17orf113, C3, CCDC3, CCDC80, CD14, CDO1, CDON, CHRDL2, CHST3, CILP, CILP2, CLEC3A, COL10A1, COL11A1, COL11A2, COL12A1, COL14A1, COL15A1, COL27A1, COL2A1, COL3A1, COL9A1, COMP, CPAMD8, CRISPLD1, CYGB, CYP4F22, CYTL1, DUSP14, DUSP4, DUSP7, ENG, ENHO, EXTL1, FAM43A, FAXDC2, FBLN7, FIBIN, FNDC1, FZD9, GALNT15, GALNT2, GPSM1, GPX3, GRIK3, HR, IRS1, ITGA11, ITIH5, KCND3, KCNK5, KLF9, LIMCH1, LOXL2, LOXL3, LSP1, MAFB, MASP1, MMP3, MN1, MTMR7, MTSS2, MYO10, MYOC, NID2, NOTCH3, NR1D1, NUDT4, OSBPL5, PAPPA, PCDHGC3, PDPN, PFKFB3, PFKP, PIM1, PIM3, PIP5K1C, PITPNM1, PLA2G2A, PLP2, PLXND1, PREX1, PRPSAP1, PTGS1, PTPRJ, RAPGEF3, RASD1, RASGEF1A, RASL12, RGS3, RGS5, SAC3D1, SCARB1, SCNN1A, SCUBE1, SERPINA5, SERPINF1, SHISA3, SLC16A3, SLC6A6, SMO, SMOC2, SPARC, SPOCK1, SPON2, ST3GAL6, TBC1D4, THBS2, TIMP3, TIMP4, TLCD2, TLR4, TMEM119, TMT1A, TNC, TNFAIP2, TNFRSF11B, TP53INP2, TRIM29, TUBB2B, UNKL, USH1C, VCAN, ZFP36L1, ZNF385C, ZNF503, ZNF648
Column: 13075_2024_3326_MOESM1_ESM.xlsx-7_OA_pathophysiology-Supplemental_table_5_Genes_related_to_OA_pathophysiology_significantly_affected_by_T3_stimulation_in_cartilage

Paper: PMC11044551
